Gene lists read by software from the paper's tables and supplementary files (Rummagene). Names were converted to human gene symbols, whatever the organism studied; row order is not kept.

Genes (10): CCL2, CD68, LIPE, LPL, IRS2, CD36, CCR2, IRS1, SLC2A4, PNPLA2
Column: fendo-11-00341.nxml--Gene
Caption: synthesized by SuperScript reverse transcription (Invitrogen, Carlsbad, CA, United States). Using gene specific primers (**Table 1**)  Nucleotide sequences of primer pairs used in real-time PCRP2Y2 receptorLPLCD36HSLATGLInsulin receptorGLUT4IRS1IRS2TNFαMCP-1CCR2CD68F4/80β-Actin

Paper: PMC7283874
